Source: Rummagene, which extracts columns of genes from supplementary tables. Genes are given as human symbols even where the study used another organism, and not in the table's order.

Genes (80): ACSM3, PI4K2B, ABCA3, ME1, SLC9A1, CHPF2, FLAD1, OGN, HNMT, ABCD1, GCLM, KARS1, NAGLU, ITPKC, SPR, TNRC6C, HMGCL, PDZD11, SLC2A1, SFTPB, CTSA, HAGH, CTSZ, XYLT2, DCN, PRKACG, GNAS, PPP2CA, ETHE1, LRP2, PRKAB2, ABCD4, MGLL, MMACHC, KYAT1, PKLR, PTGS2, PCK1, TKFC, NDC1, ALDH1L2, PGM1, ADH1A, MLXIPL, TPH1, PARP4, GSTO2, FADS2, EXOC5, PIAS4, TAS2R7, GPC1, CRAT, RPS20, SLC2A3, CTSH, OSBPL7, ELOVL5, ABCB11, OSBPL5, PPARGC1A, MCCC2, PSMC5, ARSF, CTPS2, NR1H4, GCFC2, B4GALT7, ST6GALNAC2, THTPA, BTD, OGDH, QDPR, HSD17B14, COQ6, GOT2, ASPA, SLC6A8, FECH, FMO3
Column: IMO2-3-e70121-s002.xlsx-S3-Table_3_3

Genes (77): CUBN, LIPE, PFKFB4, ALOX5, PFKP, QPRT, PTGS1, SCP2, SFTPA2, POMT2, GLS2, CPOX, GCH1, SMOX, PYGL, PRKAR1A, IYD, PPP2R1B, CBLIF, GNA15, CKMT2, TBXAS1, RPL31, SLC5A6, SOD2, ME1, OSBPL6, MIOX, FASN, ST6GAL1, SPHK2, TAS2R9, SLC25A12, SESN1, GPC1, STARD3NL, CTH, SFTPC, CTSD, FADS1, SLC25A17, ZDHHC2, ST3GAL4, THRSP, ALAS1, AGPAT4, RRM2B, HMGCS2, SLC25A16, HAS3, INPP4A, GUK1, CREBBP, ALDH1A1, HPD, CD44, GYS2, MTHFS, LYPLA1, PC, MAN2B2, CPB2, GBA2, VCAN, GSTO1, PDK3, SLC52A2, PDHX, TSPO, ELAC2, MTRR, MTHFD2, APOB, PAH, GPC4, MAT1A, AANAT
Column: IMO2-3-e70121-s002.xlsx-S3-Reactome_stored_metabolism-associated_genes_in_82_pathways_source_from_Zhang_et_al_2022_3

Genes (78): ARSA, SLC27A5, GRM4, GGT5, PYGB, CBS, MCCC2, HMGCLL1, DAO, DDC, GPC1, PFKFB2, CTSA, ENPP1, MMAB, APOA4, CSF2RA, ACSL4, MBTPS2, CYB5A, CYP27B1, SFTPB, TSR3, HLCS, GOT1, NR1H3, ELOVL3, PSME1, PNPLA6, COQ3, PDPR, MTR, ASRGL1, ENTPD2, NAMPT, PANK2, SFTPA1, FPGS, PIK3CB, GLYCTK, ERO1B, HEXB, EPM2A, PCCA, NR3C1, ITPK1, MMACHC, CEMIP, GLUL, B4GALT7, SLC6A11, LHB, IDS, DPEP1, MDH1, ACOT8, AGPAT1, NANS, PKM, RRAGB, GSTO2, PFKFB1, SLC6A7, COASY, TSPOAP1, ACE2, B4GALT2, PNPLA5, BLVRB, IDH3G, RPS5, B4GALT1, SLC22A3, GNB3, AKT1, GGT1, CPT2, ACSL1
Column: IMO2-3-e70121-s002.xlsx-S3-Table_3_4

Genes (73): DLD, ALDH1L1, NMRK1, APOC3, NNMT, TTF1, TBXAS1, ARSB, OGN, PSMC4, VDR, PSMD5, PLEKHA5, NDST1, ACACA, SLC23A1, XYLT2, HMOX1, PPP2R1B, MTHFD2, AGXT2, PON1, BTD, PRKAA2, GNB5, B4GALT6, GOT1, HSD17B4, NR1H4, TAS2R3, POMC, MAPDA, GPC1, AGT, PRKAR2A, ACHE, TSHB, GGT1, BDH1, CKB, PDK3, TNRC6A, NUP133, PLPP1, HAS1, RPL6, PSMB1, PI4K2B, PHKB, PTGS2, NOSIP, SFTPA2, GCHFR, LPIN2, DCN, CBLIF, PCBD1, MMACHC, MED17, MMUT, CERK, CHPF2, ELOVL2, ABCD1, NT5C2, PLCB4, HSD17B1, GSS, PYCR2, ST8SIA5, GOT2, PPCS, SLCO1A2
Column: IMO2-3-e70121-s002.xlsx-S3-Reactome_stored_metabolism-associated_genes_in_82_pathways_source_from_Zhang_et_al_2022_4

Genes (64): TAS2R4, POMC, PRKACB, CGA, NCOA1, TCN1, GYS1, KYAT1, DERA, RPLP0, CYP24A1, CAD, SLC22A1, PC, COASY, RPS20, GATM, ST3GAL4, SDHA, FADS2, PSMD8, GADL1, HDAC1, IDH1, CSPG5, ENPEP, PRKACA, ADORA2A, VCAN, MOCOS, AHCY, MTMR1, B4GALT4, ABCC1, CBLIF, MTMR9, CROT, CHDH, GBA2, DLST, MMAA, CSF2RA, PLIN3, GPC4, RBP2, EXOC1, ENPP2, HYAL1, SLC16A8, ACAA1, INPP4A, MTHFD2L, THRAP3, MTRR, MID1IP1, BDH2, BST1, GC, GNB4, MLYCD, DDAH1, GLUD1, STS, AGO1
Column: IMO2-3-e70121-s002.xlsx-S3-Table_3_5

Genes (66): CPS1, XYLT1, CD44, GBE1, FOXO3, CAV1, HMOX2, PFKFB1, NUDT12, GCG, DUOX1, CMAS, LIAS, AMN, TNRC6B, ELOVL1, HSD3B7, PCCA, GYS2, FMOD, CMA1, PIK3C3, REN, RDH11, ME2, PSMC6, ACACB, PIK3CB, ENO1, CYP27B1, ABCC5, OXCT2, ISYNA1, AK6, GLA, MMAB, PRKG2, GOT2, HEXB, SLC5A6, ADH1A, ALDH3A2, CKMT1A, SLC46A1, PHYH, ASPG, SLC34A1, MED29, RIMKLB, UTP18, TAS2R5, CYP46A1, PAH, SLC25A20, RBP1, SDC1, SLC25A32, CYP2R1, GSTZ1, RPS18, HSD11B1, ABCB4, CYGB, PON3, GCLM, FADS1
Column: IMO2-3-e70121-s002.xlsx-S3-Reactome_stored_metabolism-associated_genes_in_82_pathways_source_from_Zhang_et_al_2022_5

Genes (64): PTBP1, PSMA3, MOGAT3, ACSL4, ACER3, ACSL1, ADCY7, GDE1, MPST, ST8SIA1, B3GAT1, PDHX, FMOD, KYAT1, BLVRA, PRKACG, EPM2A, RPL3, TAT, CTSG, SYNJ2, CAT, SMPD3, GPC1, SARS1, PTGS2, ADCY2, NAPSA, ACACB, SUMO2, ACACA, ACBD5, NOSTRIN, L2HGDH, AOPEP, MSMO1, POMC, SLC10A1, RXRA, TSC2, LYVE1, SRD5A3, ST3GAL3, PTGIS, ME1, GNMT, MMUT, AKT1, PON2, MINPP1, LCT, FOLR2, SDC1, TAS2R16, PPCDC, ASPNAT, PLEKHA5, CD320, UPB1, CKMT1B, B4GALT7, NAGLU, NUP37, TPH2
Column: IMO2-3-e70121-s002.xlsx-S3-Table_3_6

Genes (59): CHST3, MTMR2, PFKFB3, ACOT8, RIMKLA, NOS3, APOA1, GZMH, OSBPL7, EHHADH, STAB2, GSR, ALG1, B3GAT1, GPD2, PDSS1, GABBR2, GNB1, NT5E, PSMC4, ST3GAL6, PTGR1, MMAA, SPTLC1, GMPR2, LMBRD1, PSMC1, NUP160, ACOX1, SLC35D1, ST8SIA4, LDHB, NMRK2, NFYC, ALDH3A2, GNG13, AHCY, SLC22A5, DGAT2, PPP1R3C, SFTPD, OTC, DSE, GOT2, OMD, SLC19A1, NPY, SLCO1B3, GCKR, INPP4B, ASAH1, GBE1, PDPR, MOCOS, AASDHPPT, TST, CPB1, DUOX2, HSD17B3
Column: IMO2-3-e70121-s002.xlsx-S3-Reactome_stored_metabolism-associated_genes_in_82_pathways_source_from_Zhang_et_al_2022_6

Genes (60): TTR, ELOVL2, ABCG2, PDHA1, ABCC3, CYP27A1, PANK1, SAMHD1, SLC46A1, GNG11, MTMR1, SEH1L, RAPGEF3, VCAN, GRM1, PSMB5, RORA, ARSB, PPP1R3C, STARD3, SHMT1, PTGDS, MNAT1, CERS4, SLC35D2, MCCC1, PECR, PLCH1, CCDC59, HYAL2, GLUD2, ACADVL, HLCS, CPT1B, SDC4, GPAM, CDO1, PARP6, CTSZ, B3GAT2, PTS, CHPF2, GPI, IDUA, GSR, IDI1, ACE, PNMT, CTRC, NEU2, SBF1, DLD, RPL26L1, MMADHC, GUSB, UST, ZDHHC21, AGK, PPARD, PCK1
Column: IMO2-3-e70121-s002.xlsx-S3-Table_3_7

Genes (57): CGA, PARP9, UROD, CPA3, G6PC1, MTMR3, B3GAT2, NUP50, ALDH3B1, AQR, OSBPL3, VCAN, DHODH, ACACA, ALOX12, TCN2, PYCR1, ARSA, CALM1, GNS, FABP3, ACACB, CSPG5, ST3GAL5, NEU2, SCP2, UBIAD1, TPMT, PSMA6, PTGS2, GLO1, GNAS, PLA2G10, ADCY4, OSBP, PLCD4, AKT2, TH, FH, CKAP4, HAS2, PDSS2, RPS16, ADAMTS6, NDST1, AMN, MRI1, LHB, ENPP3, BHMT2, SREBF1, RPS27A, ST3GAL3, GRM2, MTHFR, SLC23A2, GRHPR
Column: IMO2-3-e70121-s002.xlsx-S3-Reactome_stored_metabolism-associated_genes_in_82_pathways_source_from_Zhang_et_al_2022_7

Genes (54): PSME2, PHKA2, HAO2, GPC4, FDX1, BMX, HACD3, HEXB, DHFR2, GATA6, CHST5, PSMA4, PANK4, MOGAT1, LRAT, SLCO1B3, SLCO1B1, GNA11, CERK, PTGES3, OCRL, FDFT1, ESYT2, ST6GALNAC5, NOS3, CGB3, TFB1M, NME3, CYB5R3, ANPEP, ARSB, AAAS, PARP16, SDC1, ASMT, ADCY3, UBC, DDAH2, ARSD, HMMR, SQOR, RHEB, GRM5, HYAL3, PDHA1, DBT, SREBF1, SLC16A8, SMAD4, OMD, SLC44A1, GNS, RPS19, CD320
Column: IMO2-3-e70121-s002.xlsx-S3-Table_3_8

Genes (53): NUDT10, NME4, RPL18A, LPIN3, HACL1, SMARCD3, SUMF2, HS3ST2, MTHFD1, LTA4H, CHP1, ABCB11, ATP6AP2, COQ7, LDHA, GYG2, SPTLC2, LRP1, ALDOB, ALDH18A1, CYP19A1, SCP2, SUOX, HYAL1, LMBRD1, PHKG2, LUM, ADRA2A, ACACB, SLC17A5, SLCO2B1, ACO2, NMRK2, PNPLA4, NUP188, NAPRT, MTMR8, STX1A, DIO3, PRKACB, NCAN, NUP160, SIRT3, GCSH, PRKAG2, PSMA7, CHAT, RAPGEF4, SHMT2, TAS2R1, FASN, TPR, GPC4
Column: IMO2-3-e70121-s002.xlsx-S3-Reactome_stored_metabolism-associated_genes_in_82_pathways_source_from_Zhang_et_al_2022_8

Genes (53): GDPD3, CHSY1, MMADHC, TAS1R3, OSBPL9, B4GALT1, CYP1B1, CRHR2, DHFR, ITPR3, HEXA, SDC4, PSMD10, KERA, LPIN1, CSNK2A2, GSTZ1, MED24, LIPT1, IGFBP1, KHK, MME, HSD17B4, VAPA, SLC16A3, SLC52A3, B4GALNT1, CSPG5, RPL26L1, DIO2, BCAT1, MCCC1, PPOX, CSAD, ENPP1, GSR, PARP8, AGL, PLCG1, SLC34A2, PLA2G4A, ST3GAL3, COQ2, HADHA, ACACB, HEXB, CYSLTR2, NCOA1, TBXAS1, SLC25A1, AIMP2, CYP11A1, YWHAE
Column: IMO2-3-e70121-s002.xlsx-S3-Table_3_9

Genes (51): GYG1, RPL18, PPP2CB, NADK2, IPPK, PCK2, FAAH, MPC2, GPRC6A, BCAN, CES1, SDC1, GPC1, ABCA3, CYP11A1, MGLL, STS, SMS, MED15, NSUN2, CALM1, CTRB1, LDLR, ACP5, LAMTOR3, OSBPL6, PRKACB, SMPD2, RPL28, ALAD, STARD3NL, NPL, SLC27A2, SLC9A1, CPE, NUDT1, GYG2, FOXO1, AMT, ACOX3, GADL1, GALNS, SRD5A1, IDH3B, BTD, DIO1, HSP90AA1, HS3ST3B1, VAC14, ADCY8, AKR1D1
Column: IMO2-3-e70121-s002.xlsx-S3-Reactome_stored_metabolism-associated_genes_in_82_pathways_source_from_Zhang_et_al_2022_9

Genes (49): ABCA6, APOE, LUM, HAS3, STAR, PPP2R1A, FABP2, IMPDH1, B3GNT7, RAE1, PRKAB1, IMPA1, GLA, ABHD5, ST6GALNAC4, CTSA, DLAT, OGDH, PARP4, IDUA, NMNAT2, RPL19, CTRB2, PSMD7, PHKG1, FDFT1, SMPD4, PTGS1, NUDT7, EP300, MTMR9, EPHX2, CHST3, DHFR, SFTPC, PTGIS, METTL1, TAS1R1, ALAS2, NDC1, ENOPH1, CYP17A1, G6PC3, ADCY9, PLD1, LRP2, OAT, PC, GNB3
Column: IMO2-3-e70121-s002.xlsx-S3-Table_3_10

Genes (49): TAS1R2, SMPD3, ST3GAL2, CYP17A1, ST8SIA2, BHMT, GPC1, ALDH4A1, CRAT, STX1A, NAXE, MAT1A, AK1, PDHX, SLC10A2, PGK1, CHPF, PDK1, RPL34, FABP1, PTGIS, COX6A1, KARS1, NCAN, RPS27A, FBXO32, XYLT1, OAZ1, TRIB3, TCN2, PLEKHA4, ACOXL, BCO1, GNG3, EXOC2, GLTP, EDC4, APOB, ABCC1, KERA, SFTPB, ITPKA, PGM2L1, PIK3C3, PCCA, NOTCH3, FLVCR1, LRP2, PIK3C2A
Column: IMO2-3-e70121-s002.xlsx-S3-Reactome_stored_metabolism-associated_genes_in_82_pathways_source_from_Zhang_et_al_2022_10

Genes (49): PIK3R2, MBTPS2, LHPP, GRM8, TRIM63, FABP1, UBC, PSME4, PRKAG2, FABP7, ADCY1, ESYT1, NMNAT3, HSD17B12, ADORA2B, HSPG2, CEMIP, ACAN, OSBPL2, SDC4, PRSS1, SMARCD3, APIP, MTREX, SEPSECS, BCHE, PSMA2, SYNJ2, PDHA2, NUP93, CYP2U1, TBL1X, COQ9, ST6GAL2, CLPS, SLC16A1, ST3GAL6, GPC4, PLCB2, ACOX1, TCN2, LDHB, QPRT, ALOX5AP, PGM2, FA2H, SLC35D2, ACOT7, GLS
Column: IMO2-3-e70121-s002.xlsx-S3-Table_3_11

Genes (47): NAMPT, HAS1, STARD7, PPP2CB, PPARD, BCAN, CYP11B1, RPS13, MCCC1, IDUA, RPIA, TTPA, ARSG, SPCS1, GPC3, PIK3CG, PDHB, NNMT, PRKAG3, PLCE1, PRKACG, UGP2, TAS2R60, B4GALT5, SCD, SLC44A1, ACOX2, NR1H4, DNPH1, PFKP, PSMA4, MED25, P2RY2, ST8SIA6, PDHA2, MLX, PSMD3, HSD17B4, CYP2J2, SLC23A2, SLC27A5, AGRP, ACACA, ASAH1, MAT1A, ALB, FABP5
Column: IMO2-3-e70121-s002.xlsx-S3-Reactome_stored_metabolism-associated_genes_in_82_pathways_source_from_Zhang_et_al_2022_11

Genes (46): RPS12, PSMD11, PRKAR1A, PHKA1, NCAN, SLCO1A2, SMAD3, NMRK1, ASNS, HS6ST1, CYP1B1, PDP1, CYB5R3, ACOT4, ADRA2C, SUMF1, GPI, PLEKHA8, ST3GAL2, SLCO1B1, RBP4, PRKACG, COX7A2L, POMC, TRIT1, TAS2R42, CBS, B4GALT3, HADHA, NADSYN1, NNT, AGXT, UROS, AGXT2, TECR, ELOVL5, GNG8, PGM1, B3GAT3, UBB, MED26, FDXR, PRKD2, GYG1, OGN, PLCZ1
Column: IMO2-3-e70121-s002.xlsx-S3-Table_3_12

Genes (47): SIN3A, SDHB, UMPS, STARD4, HSPG2, CYP27A1, SULT2A1, CHSY1, PKM, RARS1, GRM7, UGCG, GNG4, PIP5K1B, GNE, GLB1L, CPNE3, SEMA5B, LDHC, SFTPA2, GNB3, RPL31, CYP4F22, IMPA2, GCG, ADO, GSTA1, ALOX5, PPP2R1A, OSBP, CYP2C9, ACBD4, GAA, NAGLU, LIPT2, EXT2, GLCE, PSMD9, MOGAT2, NCOA1, CUBN, GEMIN8, LAMTOR2, HGSNAT, SLC22A13, MTHFD1, GGT5
Column: IMO2-3-e70121-s002.xlsx-S3-Reactome_stored_metabolism-associated_genes_in_82_pathways_source_from_Zhang_et_al_2022_12

Genes (47): NRF1, GLB1, CYP7B1, ADI1, RRAGC, HSD17B10, BCAN, GRM3, BAAT, LDHAL6A, CYP2C8, RPL24, HYAL2, DCXR, GPC3, EXOC8, SMAD2, DGUOK, GGT1, CERT1, PLEKHA1, DMBT1, DLST, B3GAT1, PNPO, PSMD14, PARP14, ST6GALNAC6, POMGNT1, POLR2B, GLP1R, UGT1A4, SERPINA6, SLC26A2, AKR1B1, DPEP1, GNB2, NDST4, DDHD2, PLIN1, GAPDHS, ARSL, PXMP2, ECI2, ITPKB, SLC52A3, NHLRC1
Column: IMO2-3-e70121-s002.xlsx-S3-Table_3_13

Genes (47): CSF2RA, ESYT3, PPP2R5D, ACAT1, BST1, SLC25A10, RPS15, NEU3, GNG12, LRP12, ST3GAL4, PYGM, HSPG2, CHST12, ARSB, GABBR1, AGPS, AHR, SLC25A1, FABP6, GUSB, CH25H, GCK, FOXO4, MTMR4, GLO1, NMNAT1, HMBS, AMPD2, ACAN, B3GNT2, MTMR2, AKT3, PDHB, ACP5, OPLAH, HSD17B2, ODC1, ACOT6, CALM1, B4GALT1, PPIP5K2, STARD6, TPR, CTSD, GLDC, PTGR2
Column: IMO2-3-e70121-s002.xlsx-S3-Reactome_stored_metabolism-associated_genes_in_82_pathways_source_from_Zhang_et_al_2022_13

Genes (46): CYP11B2, UBA52, HSPG2, NEU3, B4GAT1, TSTD1, CYP24A1, CYP1A1, DARS1, FABP4, SPCS2, PLCH2, THOC3, INPP4B, SDC3, AMPD1, PPP2CA, GPC3, DHTKD1, LRP8, TAS2R19, SLC35A1, HSD17B14, MCAT, SLC27A2, VNN1, SRM, MED13, ACHE, NUP133, PDHA1, GLB1, ENO3, PARP10, NUDT19, HDAC2, ADCY5, HSD11B2, PARP4, DSE, TYR, ALG9, PRDX1, LDHAL6B, PGA4, NEU2
Column: IMO2-3-e70121-s002.xlsx-S3-Table_3_14

Genes (44): PGS1, NAALAD2, VNN2, SLC25A17, PRKD3, NCOA2, CHST2, FOXO6, AMACR, FIG4, GLB1L, MED31, BSG, AGMAT, MC2R, SCD, CYP1A2, CHST7, PLCB3, NANP, LOC102724560, APOA2, PRKAR2A, NOP58, SLC25A11, DDO, TAS2R50, NDST1, LDHA, GNG5, CHST14, CYP11B2, PPP1CA, AGO2, UST, UBB, CYP8B1, ABCC1, INHBA, OSBPL5, RPL22, NT5C1A, ADAMTS2, B3GAT3
Column: IMO2-3-e70121-s002.xlsx-S3-Reactome_stored_metabolism-associated_genes_in_82_pathways_source_from_Zhang_et_al_2022_14

Genes (44): GNAI2, INHA, HSD17B11, DGAT1, HSD3B7, PPARGC1A, GDA, QPRT, SDC2, TAS2R14, CHST1, EXT2, LPCAT2, PRKACA, IPMK, ADCY6, NUP88, AMD1, SUCLA2, CYP2R1, ALG6, HOGA1, CTH, PGA3, AGO3, ARSK, PDP2, DPEP3, ACOT8, MCCC1, ESYT2, ZC3H11A, GAA, RNLS, DECR2, SDC3, ALAS1, NUDT12, B3GAT2, PLXNA4, GPC3, GLB1, PIKFYVE, OSBPL1A
Column: IMO2-3-e70121-s002.xlsx-S3-Table_3_15

Genes (43): NR1H3, PCSK2, CPT1A, BCKDHA, KDSR, PSMF1, ST8SIA3, CSPG4, SMPD1, B3GNT4, HS2ST1, NAXD, SI, TALDO1, DCT, NAMPT, CRLS1, CYP26C1, PGA5, PLB1, ALDOC, ABCD1, COX6B1, RPS25, NT5C3A, GPAT2, INPP1, RIOK2, ARSB, SLC16A3, CYP4B1, GNB4, CYP21A2, CSGALNACT1, RXRA, INS, TSPO, HMMR, PCCB, GNG7, CYP39A1, TAS2R13, PLEKHA3
Column: IMO2-3-e70121-s002.xlsx-S3-Reactome_stored_metabolism-associated_genes_in_82_pathways_source_from_Zhang_et_al_2022_15

Genes (41): PIK3R3, PPP1CC, B3GNT3, AKR1C2, HSD3B1, MTR, B3GALNT1, GGT1, LGMN, HYAL1, SGSH, MPC2, VDAC1, MLYCD, VKORC1, PSMB2, APOA5, PITPNM2, PRDX5, NMRK1, GNG2, ARG2, ST6GALNAC3, PTGES2, SYNJ1, MAOA, B3GAT3, ORMDL2, ENO1, AGPAT4, NUP98, FFAR1, B3GALT6, NT5C, TAS2R41, PRODH2, GCG, SLC5A8, RPL21, NDC1, HS3ST3A1
Column: IMO2-3-e70121-s002.xlsx-S3-Table_3_16

Genes (38): CHST9, RAP1A, PNPLA6, GNG13, TAS2R40, CSPG5, PLCD3, CSF2RB, HSD3B2, RAB14, CUBN, COX7C, ALB, SDHC, ITPA, NEU1, BCKDHB, SEM1, CCNC, NHLRC1, NUP107, PRKAR1B, SLC2A1, OSBPL8, SLC10A1, VAPB, GLB1, NUP37, RPL5, CHST6, CYP21A2, AGMO, HS3ST6, ABCC1, GPC5, PTGES, SDC2, CCAR1
Column: IMO2-3-e70121-s002.xlsx-S3-Reactome_stored_metabolism-associated_genes_in_82_pathways_source_from_Zhang_et_al_2022_16

Genes (37): SPCS3, RPS10, UBA52, RPS5, SEC23A, SDC3, UGT1A1, CYP46A1, NEU4, PSMA1, IP6K3, PIK3CA, PNPO, MED23, EXT1, MDH2, SGPP1, CYP2U1, PITPNM3, GPC4, CYP7A1, PRELP, GAPDH, GSS, GK2, TAS2R46, LPL, PAICS, UGT8, YWHAH, SLC2A1, SLC19A2, ABCC5, AKR1B15, ACSBG1, GNG10, SNRNP40
Column: IMO2-3-e70121-s002.xlsx-S3-Table_3_17

Genes (36): SDC1, ACOX2, ORMDL1, PGM1, CHST14, ACOT8, SESN2, FDX2, GNMT, PRXL2B, EIF4B, HEXA, DECR1, FAM120B, PI4K2B, PPAT, BST1, BGN, OCRL, ACE2, ACY1, HAL, INPPL1, STK11, GLB1L, ABCD4, PLA2G3, SAT1, PNLIP, AHCY, SLC37A4, TPI1, GBA1, FABP12, ADHFE1, TAS2R39
Column: IMO2-3-e70121-s002.xlsx-S3-Reactome_stored_metabolism-associated_genes_in_82_pathways_source_from_Zhang_et_al_2022_17

Genes (34): SBF1, EXOC4, GPC6, SDC2, SRD5A2, GK, PNPLA7, GCKR, ALG13, SUMF2, TAS2R43, FOLH1, COX4I1, PANK3, FABP6, EEF1E1, ARSJ, RPL18, DLAT, NDST3, INPP4A, ENO2, PLD4, GPC5, HMGCS1, UGT1A4, PON3, PSME3, B4GALT2, APOA4, DUT, CBR1, ADCY7, TBL1X
Column: IMO2-3-e70121-s002.xlsx-S3-Table_3_18

Genes (33): PPP2R5D, FABP9, CSGALNACT2, ENPP7, CHKB, ALOX15, PPIP5K1, GPC6, TAS2R20, PSMC5, GYS1, ME3, DCTD, CHST6, PON2, U2AF2, ITPR2, COX7B, PSMB7, RPL23, UBE2I, SEH1L, MED17, STARD5, HMGCR, HGSNAT, ALDH3B2, APOC3, INPP5K, FSHB, MTHFD1L, FDX2, B4GALT6
Column: IMO2-3-e70121-s002.xlsx-S3-Reactome_stored_metabolism-associated_genes_in_82_pathways_source_from_Zhang_et_al_2022_18

Genes (32): B4GALT4, PDK1, RPS4Y1, AKR1B1, PRKAB2, LFNG, ACSL3, SQLE, FHL2, HEXB, PUDP, AKR1C1, CSNK1G2, PSMB6, COQ5, DDX20, ARSI, TPTE2, INPP5D, PDZD11, CYP7B1, PRKAG2, MTMR3, CYP4A22, TAS2R30, SMOX, TSHB, CHST11, GNPDA1, PPP1CB, AGRN, NDST2
Column: IMO2-3-e70121-s002.xlsx-S3-Table_3_19

Genes (32): MAPKAPK2, UCK1, CYP8B1, AZIN2, NUP155, LHB, SLC16A1, AGRN, PTEN, B4GALNT1, PTGR1, PRELP, DSEL, ACADM, NEU1, B4GALT1, PIK3C2B, FMOD, SLC25A16, GRP, WDR3, TAS2R31, PIK3CB, FFAR1, C1GALT1, RPL36, PRKAA1, PNPLA3, GK3, VNN1, RPL6, SDC2
Column: IMO2-3-e70121-s002.xlsx-S3-Reactome_stored_metabolism-associated_genes_in_82_pathways_source_from_Zhang_et_al_2022_19

Genes (31): PTGDS, APOA1, HPGDS, VNN2, OGN, TAS2R38, RXRA, SMPD2, GNG13, ABHD4, PIAS4, NUDT4, SLC9A1, PPP2CA, RPL27, CSPG4, AKR1C3, CGA, SBF2, RPLP0, PAPSS2, WDR18, PSMA5, PDHA2, PLEKHA5, PTGIS, SCO1, HS3ST2, ASAH2, GUSB, AMPD3
Column: IMO2-3-e70121-s002.xlsx-S3-Table_3_20

Genes (30): IP6K1, ARF3, COX16, NT5E, SUCLG1, SMPD4, AGT, PHYH, GM2A, GPC2, MED28, NUDT12, OAZ3, MOCS3, GNG11, AKR1C1, DDHD1, SCLY, VKORC1L1, CUBN, HPGD, CHST3, GLB1, TAS2R45, PFKFB4, ADAT1, DLD, B3GALT6, NUP50, MSMO1
Column: IMO2-3-e70121-s002.xlsx-S3-Reactome_stored_metabolism-associated_genes_in_82_pathways_source_from_Zhang_et_al_2022_20

Genes (30): NUDT15, PCCB, YBX1, XYLB, PSME1, KPNB1, PIK3C2G, PSAP, CPNE6, HEXA, FAAH2, PDP1, GALK1, HS6ST2, SLC25A12, GPC5, GATA4, LAMTOR5, PAOX, EEFSEC, NFYB, MTRR, GLTP, LRP10, PLCB1, CHPF, GNGT1, AKR1C3, ACBD5, THRAP3
Column: IMO2-3-e70121-s002.xlsx-S3-Table_3_21

Genes (29): HPSE2, NEU4, NAGLU, PHGDH, AKR1C4, CHST13, ELAVL1, INPP5J, PSMA8, YWHAQ, GOT1, GNAI1, TXN, KLF4, RBP2, MOCS1, GALC, AAAS, MED13L, BCO2, CERS5, CSNK2A1, CYP2C19, MTMR6, LARS1, SDC4, ALOX12, IDH3A, HSD17B1
Column: IMO2-3-e70121-s002.xlsx-S3-Reactome_stored_metabolism-associated_genes_in_82_pathways_source_from_Zhang_et_al_2022_21

Genes (29): NUP43, ADCY4, ABCC3, AZIN1, NUP188, RPS15A, CDS2, LDHC, AGO4, DPEP2, HPSE, AKR1B10, ARSH, EXOC6, CPT1A, TBXAS1, SLC35B3, PLCD1, AMACR, SLC25A19, TRMT11, RBP1, CYP27B1, G0S2, GMPR, CHST15, PSMD5, ESYT1, PIK3R5
Column: IMO2-3-e70121-s002.xlsx-S3-Table_3_22

Genes (28): ACAA1, THUMPD1, PFKFB2, ENTPD1, NCOA3, PANK2, EPRS1, ARSG, SYT5, PI4KB, CSPG4, LDHAL6A, PSMD4, GYS2, SDC1, SC5D, BGN, ENPEP, HS3ST3B1, SLC25A1, AKR1C4, PTGES3, HEXA, GPX4, RPS18, LPIN2, GLS2, NUDT11
Column: IMO2-3-e70121-s002.xlsx-S3-Reactome_stored_metabolism-associated_genes_in_82_pathways_source_from_Zhang_et_al_2022_22

Genes (28): ST3GAL3, PIP5K1A, ATIC, PSMD8, CPTP, SPR, APOM, RPL35, LTA4H, ARSF, PLCG2, PDHB, PPCS, COX5B, PSMB4, CYP4F11, EPM2A, BMX, GPC6, PLPP2, MED20, ACLY, PYGL, GPKOW, PCK1, OSBP, B3GALT6, INHBE
Column: IMO2-3-e70121-s002.xlsx-S3-Table_3_23

Genes (27): CERS2, LDHAL6B, MTMR8, ARF1, MTAP, SEC11A, RPS6, NUP153, MTR, PCK2, DGAT2, MCCC2, HYAL3, SEMA5A, FTSJ1, ACAD10, PRKAB2, CYP4F22, MED1, GPC2, OMD, PSMC2, AK7, MVK, CALM1, TACO1, GPC5
Column: IMO2-3-e70121-s002.xlsx-S3-Reactome_stored_metabolism-associated_genes_in_82_pathways_source_from_Zhang_et_al_2022_23

Genes (26): SNAP25, DEGS1, SPHK2, ARSB, TXN, AGRN, SGSH, SLC52A1, APOC2, PSME4, INPP5B, PRODH, RPLP1, GPX2, SLC2A1, GOT2, PYGB, PLEKHA6, REN, PSMD6, NR1D1, PPARD, BSG, UCK2, IDUA, CYP27B1
Column: IMO2-3-e70121-s002.xlsx-S3-Table_3_24

Genes (27): SLC19A2, MED29, GCAT, SUCLG2, RPS24, GUK1, NUP85, SLC30A5, NUP133, EXT1, GPIHBP1, CHSY3, ALOXE3, NCAN, PCYT1B, MMACHC, RAB5A, SUMF1, PCCB, CHRM3, VDR, PSMC3, NUDT3, ACOT13, SIN3B, LRPPRC, RAE1
Column: IMO2-3-e70121-s002.xlsx-S3-Reactome_stored_metabolism-associated_genes_in_82_pathways_source_from_Zhang_et_al_2022_24

Genes (25): SLC27A1, DPYS, SMG6, TP53, HYAL1, UGCG, PDP2, ALOX12B, GDPD3, PIK3R1, PLA2G7, APOA1, CBLIF, NUP214, PRPS2, GPC2, CD36, BGN, HSD17B8, MTMR1, SLC35D2, RPL3, PAPSS1, PSMD1, SLCO1B3
Column: IMO2-3-e70121-s002.xlsx-S3-Table_3_25

Genes (25): HELZ2, TXN2, FAHD1, RPTOR, CHSY1, GBE1, ALOX15B, VAC14, EHHADH, RPL3L, CERS3, HS3ST4, FBP2, STXBP1, TTR, AK5, PSMD2, CTSA, HEXA, HMGCS1, TCN1, CLTRN, TNFAIP8, PABPC1, PGK1
Column: IMO2-3-e70121-s002.xlsx-S3-Reactome_stored_metabolism-associated_genes_in_82_pathways_source_from_Zhang_et_al_2022_25

Genes (24): RPL31, PCCB, FAR2, CSPG5, D2HGDH, PHKB, PLA2G15, HMGCR, PSMC6, G6PC1, ABCD4, PPP2R1B, OAZ2, SAMD8, AKT1, BCAN, GPC6, RPS2, CYP8B1, MED18, GPR119, INPP5E, RFK, AK9
Column: IMO2-3-e70121-s002.xlsx-S3-Table_3_26

Genes (24): ME1, NUP210, ADK, SURF1, PSMA3, NT5E, LYVE1, NQO1, RPS11, CDIPT, NR1H2, ARSL, PLCB2, POMC, COQ6, SEC24A, ACADL, BUD23, HS6ST3, AOPEP, MTMR12, NUP93, IDH2, CYP4F2
Column: IMO2-3-e70121-s002.xlsx-S3-Reactome_stored_metabolism-associated_genes_in_82_pathways_source_from_Zhang_et_al_2022_26

Genes (24): PSMD13, ADCY3, RXRA, CPSF1, SESN3, PIP4K2A, NFYC, SLC37A2, PECR, CYP4F8, ESYT3, TCF7L2, RPL13A, HAS3, MTMR9, GNS, GSTZ1, PPARG, MOGS, PANK3, AGRN, SLC19A3, DCK, SCAP
Column: IMO2-3-e70121-s002.xlsx-S3-Table_3_27

Genes (24): GPC2, ALDH1L2, PLD3, CYP4F3, PSMD12, NEU3, PSMC1, POMC, GPS2, IQGAP1, LAMTOR1, RPL11, HSD17B10, XDH, CHST5, GALNT3, GDPD1, SLC30A6, ELOVL1, SCP2, SDHD, XYLT1, MTHFD1L, NUP42
Column: IMO2-3-e70121-s002.xlsx-S3-Reactome_stored_metabolism-associated_genes_in_82_pathways_source_from_Zhang_et_al_2022_27

Genes (24): HS3ST5, TRNT1, CDA, PLA2G4C, PI4K2A, STAB2, VDAC1, PLPP3, CACNA1A, MTHFS, MOV10, PDZD11, DHCR24, RPS8, CDK8, CYP4A11, IDI1, ALDOB, LCT, PSMB8, CPB1, PSMB5, CEMIP, MECR
Column: IMO2-3-e70121-s002.xlsx-S3-Table_3_28

Genes (22): RRAGA, SDC1, CHST12, PLA2G4A, KIF5A, PLEKHA4, PRKACB, PLPP1, SGPP2, PSMA6, FPGS, RPS27A, SCP2, GART, UBIAD1, MED10, PPP2R1B, PSMB10, GDPD5, PPP2CB, AKR1C3, IGF2BP2
Column: IMO2-3-e70121-s002.xlsx-S3-Reactome_stored_metabolism-associated_genes_in_82_pathways_source_from_Zhang_et_al_2022_28

Genes (22): BMAL1, SYNJ1, G6PD, CMPK1, HAO2, PIK3R2, GHRL, HS6ST1, GLB1L, SLC35D1, PKLR, HSD11B1, RPL32, ACSL4, ENPP2, AWAT1, PSMB11, LRAT, PSME2, NUP54, CLNS1A, MAN2B1
Column: IMO2-3-e70121-s002.xlsx-S3-Table_3_29

Genes (22): LTC4S, PRKAA2, TIPE2, PARP6, RPS3A, NUP58, ACADM, PPM1L, AK4, NUP37, RORA, PLCB3, GIP, PIK3CG, GYS1, PSMB9, MED6, PSMA7, SLC25A16, GLCE, MTR, OSBPL9
Column: IMO2-3-e70121-s002.xlsx-S3-Reactome_stored_metabolism-associated_genes_in_82_pathways_source_from_Zhang_et_al_2022_29

Genes (22): SGMS2, ACE, GPX1, EXOSC7, FAAH, ADRA2A, G6PC3, GPI, PLA2G10, GPAM, HAO1, NDST4, SLC5A6, LRP1, PTPN13, PSMB3, COX18, GMPS, RPL37, PLEKHA8, HMGCS2, GALE
Column: IMO2-3-e70121-s002.xlsx-S3-Table_3_30

Genes (20): SDC4, AHCY, XAB2, PFKL, MTMR14, ARSK, GRHL1, DHDDS, ITPR1, SLC30A7, SLC44A1, ACAT2, PAPSS1, AOX1, ELOVL4, NUDT5, PIP5K1B, RPL10, HAS1, COX6C
Column: IMO2-3-e70121-s002.xlsx-S3-Reactome_stored_metabolism-associated_genes_in_82_pathways_source_from_Zhang_et_al_2022_30

Genes (20): PLEKHA1, GBA2, SNRPA, INHBB, CACNA1C, PTGIS, RPL7, PARP9, MUC5B, PRKACB, CLOCK, ACOT2, AK8, PPP2R1A, LUM, YWHAZ, SPTSSA, PSMD10, ENPP6, NFYB
Column: IMO2-3-e70121-s002.xlsx-S3-Table_3_31

Genes (20): MTMR4, PKLR, MOCS3, SGPL1, ELOVL3, EXOSC5, PARP16, CPA3, SMS, TSC1, CHAT, HPRT1, GALNT12, AKR1D1, KERA, INPPL1, RPL7A, CYSLTR2, CD36, GAPDHS
Column: IMO2-3-e70121-s002.xlsx-S3-Reactome_stored_metabolism-associated_genes_in_82_pathways_source_from_Zhang_et_al_2022_31

Genes (20): PPCDC, RPS3, UCN, EPHX2, MDH2, THOC1, SMPD1, GALNS, MTRR, COX11, PRKCA, NUDT13, GCK, CSNK2A2, PTGIS, AGT, SLC25A15, ALG2, INPP4B, PIP4P1
Column: IMO2-3-e70121-s002.xlsx-S3-Table_3_32

Genes (20): PSMD7, YWHAB, ALDOA, ADCY8, MOCS1, MMAB, OGN, ACADS, DDX1, SLC10A2, OSBPL3, PIP4K2C, ACER1, TK2, SLC30A8, HSPG2, PTPMT1, MED4, ABCD4, FAU
Column: IMO2-3-e70121-s002.xlsx-S3-Reactome_stored_metabolism-associated_genes_in_82_pathways_source_from_Zhang_et_al_2022_32

Genes (20): SLC7A5, PRDX2, TGS1, INSIG2, ALDH1L1, GALK1, CNOT4, GNA14, HNMT, CDX2, ACOT9, MTMR10, DEGS2, G6PC2, SLC25A19, SLC26A1, PPP1R3C, PRKACA, PITPNM1, RRM1
Column: IMO2-3-e70121-s002.xlsx-S3-Table_3_33

Genes (20): MAT1A, CHKA, MMUT, B3GALNT1, GEMIN5, ACSL3, SEC11C, PFKM, PANK2, MLST8, TK1, RAB4A, ALDH3A2, CHST7, GNAQ, FMOD, ENO3, GLIPR1, CRYM, MED1
Column: IMO2-3-e70121-s002.xlsx-S3-Reactome_stored_metabolism-associated_genes_in_82_pathways_source_from_Zhang_et_al_2022_33

Genes (20): SLC25A11, DDIT4, GPC3, CHPT1, RPL30, XPO1, ENTPD3, SREBF1, RANBP2, NCOA2, PTGIS, SRD5A3, SFTPA1, PPCS, CACNA1D, BCKDK, GLB1, NAPRT, ANPEP, INPP5D
Column: IMO2-3-e70121-s002.xlsx-S3-Table_3_34

Genes (20): LPCAT3, KCNB1, DTYMK, CHST3, PLEKHA2, CSGALNACT1, ORMDL3, FAH, GSTO1, CYP1A1, MCEE, CBS, TUT7, ACADVL, CTNNB1, HELZ2, NUP205, LDLR, NUP88, YWHAG
Column: IMO2-3-e70121-s002.xlsx-S3-Reactome_stored_metabolism-associated_genes_in_82_pathways_source_from_Zhang_et_al_2022_34

Genes (20): MAPDA, RPL8, OSBPL2, PTEN, B3GAT3, APOE, ECHS1, MED9, OCA2, MTM1, AASDHPPT, KIF5C, SDC4, NAGLU, FIG4, PFKFB1, CERS6, TNPO1, ABCB11, HK1
Column: IMO2-3-e70121-s002.xlsx-S3-Table_3_35

Genes (20): PIK3CD, MMAA, CYCS, ALDOC, NCOR1, RPL26, MCCC2, MTRR, BCHE, ADPRM, EXT2, ACSBG2, ADIPOR1, SPTLC3, PTGS2, PYCR3, HSD17B3, MYRIP, SEC13, DIS3
Column: IMO2-3-e70121-s002.xlsx-S3-Reactome_stored_metabolism-associated_genes_in_82_pathways_source_from_Zhang_et_al_2022_35

Genes (20): STARD3, RPL29, ST3GAL3, RPS5, HSD17B3, NUDT9, SFN, ADCY9, GSR, PARP8, MANBA, PTEN, GCH1, MGLL, CARM1, KIF5B, PIKFYVE, UGT8, PFKFB1, HS2ST1
Column: IMO2-3-e70121-s002.xlsx-S3-Table_3_36

Genes (20): LEP, PPIE, HS3ST3A1, COQ3, CFP, RGL1, B3GAT1, CKM, NADK2, GNG3, GPD2, ADPGK, RUFY1, SPHK1, CTPS1, HSD17B7, PPT1, GPX2, HACD3, RPL22L1
Column: IMO2-3-e70121-s002.xlsx-S3-Reactome_stored_metabolism-associated_genes_in_82_pathways_source_from_Zhang_et_al_2022_36

Genes (20): ST3GAL4, PITPNB, PRKAA2, CHST9, ARNT, RRM2, ACAT1, SLC52A1, HACL1, INHBC, PANK1, RPL9, OAZ1, COX8A, WBP11, ACER2, HK2, PLEKHA3, OMD, RAN
Column: IMO2-3-e70121-s002.xlsx-S3-Table_3_37

Genes (20): SLC2A2, GBA1, IL4I1, HSD17B4, NUP98, RPL39L, TNFRSF21, SEH1L, PLA2G4A, PLD1, SLC38A9, PCSK1, ENPP3, TIPE3, ACLY, GLRX, MMACHC, IDUA, SLC37A1, SLC26A2
Column: IMO2-3-e70121-s002.xlsx-S3-Reactome_stored_metabolism-associated_genes_in_82_pathways_source_from_Zhang_et_al_2022_37

Genes (20): COX14, RPS16, TKT, NMNAT2, PRKAB2, NUP107, SLCO1B1, CHERP, GNPAT, HK3, ACACB, INPP5J, ARSJ, TYMS, MBOAT4, TIAM2, SRD5A3, AIMP1, CBLIF, B3GNT7
Column: IMO2-3-e70121-s002.xlsx-S3-Table_3_38

Genes (20): MPDU1, CGA, GAPDH, ENPP7, ALOX5AP, ADCY1, NUP35, IMPDH2, TCN1, ST3GAL2, RPS19, PLIN2, DIMT1, ACER3, PANK4, RPS14, EXOC3, TIPE1, PLA2G2D, COX5A
Column: IMO2-3-e70121-s002.xlsx-S3-Reactome_stored_metabolism-associated_genes_in_82_pathways_source_from_Zhang_et_al_2022_38

Genes (20): PIK3R3, TPI1, PIK3C3, GNPDA2, PFAS, BCAT2, CYP27A1, PRKACG, HLCS, PIP5K1C, MORC2, PRKAG1, RBM22, SLC35B2, MED22, ATP6AP2, RFK, RPL10L, ARSI, NCAN
Column: IMO2-3-e70121-s002.xlsx-S3-Table_3_39

Genes (20): GCDH, SRRT, ENO2, PGAM2, POMT1, NT5E, HSD17B4, PDXK, ACAN, LAMTOR4, BAAT, PRKD1, CACNB2, PIK3R4, DCTPP1, RPL36AL, RAB14, EXOC7, SYNJ2, ANKRD1
Column: IMO2-3-e70121-s002.xlsx-S3-Reactome_stored_metabolism-associated_genes_in_82_pathways_source_from_Zhang_et_al_2022_39

Genes (20): KCNC2, GYS2, TGS1, CYP2J2, UPP1, NEU1, FADS1, BCO1, COXFA4, G6PC1, RPL18A, PSMC5, INPP5F, GPAM, B4GALT5, OSBPL6, FFAR4, PRKACG, FLAD1, RPL27A
Column: IMO2-3-e70121-s002.xlsx-S3-Table_3_40

Genes (20): MCCC2, PLBD1, ASAH2, DSE, FBP1, CTRC, SACM1L, NOP14, FADS2, NNMT, FDX1, SLC5A5, B4GALT3, NT5C1B, TXNRD1, SLC19A3, LIPE, ACSL1, GNGT2, CGB5
Column: IMO2-3-e70121-s002.xlsx-S3-Reactome_stored_metabolism-associated_genes_in_82_pathways_source_from_Zhang_et_al_2022_40

Genes (20): MT-CO2, HADHB, GNG8, PIK3CA, PGM2L1, NAXE, MED21, ETHE1, ADSS1, CHSY1, MME, HS3ST6, RTRAF, ALDH1L2, CYP19A1, PI4KA, UST, MARS1, SPTSSB, FDFT1
Column: IMO2-3-e70121-s002.xlsx-S3-Table_3_41

Genes (20): TPTE, SDC3, OGDH, CDK19, MYO5A, MTHFD2L, GM2A, ENTPD5, CACNB3, OCRL, PFKFB3, RPL13, CH25H, BCAN, MTHFS, B3GAT2, SF3B2, LRP2, MTOR, CYP1B1
Column: IMO2-3-e70121-s002.xlsx-S3-Reactome_stored_metabolism-associated_genes_in_82_pathways_source_from_Zhang_et_al_2022_41

Genes (20): CNOT3, PGK2, DPP4, SEC24B, DPYD, FPGS, AACS, HIBADH, RPSA, MT-CO1, PPARGC1B, GNG4, PSAP, GLB1L, EPM2A, CYP2C9, NMNAT3, MMACHC, PIK3R6, LPGAT1
Column: IMO2-3-e70121-s002.xlsx-S3-Table_3_42

Paper: PMC13674391 (part 2 of 3)
